Gene lists read by software from the paper's tables and supplementary files (Rummagene). Names were converted to human gene symbols, whatever the organism studied; row order is not kept.

Genes (1909): AAAS, AAR2, AARS1, AARS2, AARSD1, AASS, ABCE1, ABCF1, ABHD12, ABI1, ABL1, ABRACL, ACAA1, ACAA2, ACADSB, ACAT1, ACAT2, ACBD3, ACIN1, ACLY, ACO2, ACOT2, ACOX1, ACSL3, ACSL4, ACTB, ACTG1, ACTN1, ACTN4, ACTR10, ACTR1A, ACTR2, ACTR3, ACTR5, ACTR6, ADAR, ADD1, ADD3, ADISSP, ADK, ADPGK, ADSS2, AFDN, AFG2A, AFG3L2, AGAP1, AGGF1, AGO2, AGPS, AHCTF1, AHCYL1, AHNAK, AHSG, AIFM1, AIMP2, AK2, AKAP1, AKAP11, AKAP12, AKAP13, AKAP17A, AKAP8, AKAP9, AKR1A1, AKR1B1, AKT1S1, AKT2, ALAS1, ALDH16A1, ALDH18A1, ALDH1B1, ALDH2, ALDH5A1, ALDH6A1, ALDH7A1, ALDOA, ALG13, ALKBH4, ALKBH5, AMMECR1L, AMOT, AMPD2, ANAPC15, ANAPC16, ANAPC5, ANAPC7, ANK3, ANKFY1, ANKHD1, ANKLE2, ANKRD17, ANKRD52, ANLN, ANP32A, ANP32E, ANXA11, ANXA2, ANXA7, AP2A1, AP2A2, AP2B1, AP3D1, APBB1, APC, APEH, APEX1, API5, APIP, APRT, APTX, ARAF, ARF1, ARF4, ARF6, ARFGAP1, ARFGEF2, ARHGAP17, ARHGDIA, ARHGEF1, ARHGEF12, ARHGEF18, ARHGEF2, ARHGEF6, ARID1A, ARID2, ARL2BP, ARL3, ARMC10, ARMC6, ARPC1A, ARPC4, ARV1, ASCC3, ASNS, ASPM, ASPSCR1, ASRGL1, ASS1, ATAD1, ATF2, ATF7, ATG16L1, ATG7, ATOX1, ATP1A1, ATP2A2, ATP2C1, ATP5F1A, ATP5F1C, ATP5PD, ATP5PO, ATP6V0A2, ATP6V1A, ATP6V1B2, ATP6V1G1, ATXN10, ATXN2, ATXN2L, ATXN7L3B, AURKA, AURKB, BABAM1, BAG2, BAG3, BAG5, BAZ1A, BAZ1B, BAZ2A, BBX, BCAS2, BCAT2, BCKDHA, BCKDHB, BCLAF1, BCOR, BCORL1, BCR, BDH1, BICD2, BIRC6, BLM, BLMH, BLOC1S1, BLOC1S2, BOD1L1, BOP1, BORCS6, BPNT1, BPTF, BRAF, BRAT1, BRD7, BRD8, BSDC1, BTAF1, BTF3, BUB1, BUB1B, BUB3, BZW1, C18orf21, C19orf47, C1QBP, C2CD5, C3orf38, C5orf22, C5orf24, C8orf33, C9orf78, CA2, CACUL1, CAD, CALR, CAMK1, CAMLG, CAMSAP1, CAND1, CANX, CAP1, CAPN2, CAPNS1, CAPZA2, CAPZB, CARM1, CARS1, CASP7, CAST, CBL, CBR1, CBX1, CBX2, CBX5, CBX8, CC2D1A, CCAR1, CCAR2, CCDC50, CCDC88C, CCDC9, CCDC97, CCNH, CCT2, CCT3, CCT4, CCT5, CCT6A, CCT7, CCT8, CD2AP, CD2BP2, CDAN1, CDC123, CDC16, CDC20, CDC25C, CDC34, CDC37, CDC40, CDC42EP4, CDC50A, CDC5L, CDK11B, CDK12, CDK19, CDK5, CDK5RAP2, CDK5RAP3, CDK8, CDKAL1, CDKN2A, CDKN2AIP, CEBPZ, CELF1, CELF2, CENPC, CENPH, CENPI, CEP131, CEP135, CEP164, CEP170, CEP350, CEP41, CEP55, CEP78, CEP97, CEPT1, CFL1, CHAF1A, CHD4, CHD7, CHD8, CHEK2, CHERP, CHLSN, CHMP5, CHORDC1, CHRAC1, CHTF18, CHUK, CIAO1, CIAO2B, CIAO3, CIAPIN1, CIP2A, CISD2, CIZ1, CKAP4, CKAP5, CKB, CKMT1A, CLEC16A, CLIC1, CLNS1A, CLP1, CLPB, CLTB, CLTC, CLUH, CMBL, CNBP, CNN2, CNN3, CNOT1, CNOT10, CNOT12, CNOT3, CNP, COG1, COG5, COIL, COMT, COPA, COPB1, COPB2, COPG1, COPG2, COPS4, COPS6, COPS7A, CPNE1, CPNE3, CPOX, CPPED1, CPSF2, CPSF3, CPSF6, CPVL, CRBN, CRKL, CRTC2, CS, CSDE1, CSE1L, CSK, CSNK2A2, CSNK2B, CSRP1, CSRP2, CSTB, CSTF2, CSTF2T, CSTF3, CTBP1, CTBP2, CTCF, CTNNA1, CTNND1, CTPS1, CTSB, CTSZ, CTTN, CUTA, CUX1, CWC27, CWF19L1, CYC1, CYFIP1, DARS1, DAXX, DCAF7, DCBLD2, DCK, DCTN1, DCTN2, DCTN3, DCTN4, DCTPP1, DCXR, DDI2, DDTL, DDX1, DDX17, DDX20, DDX21, DDX24, DDX27, DDX39A, DDX39B, DDX3X, DDX41, DDX42, DDX46, DDX5, DDX50, DDX51, DDX52, DDX54, DDX56, DENND4A, DENND4C, DENR, DESI1, DHRS4, DHX16, DHX30, DHX36, DHX9, DIAPH1, DIAPH2, DICER1, DIDO1, DIS3, DLAT, DLD, DLGAP5, DLST, DNAAF5, DNAJA1, DNAJB11, DNAJC11, DNAJC2, DNAJC7, DNM1L, DNM2, DNMT1, DNMT3A, DOCK4, DOCK7, DPF2, DPYSL2, DPYSL3, DRG1, DSG2, DSN1, DSP, DST, DSTN, DTNA, DUS1L, DUS2, DUS3L, DUSP11, DUSP12, DVL2, DYNC1H1, DYNC1LI2, DYNC2I2, DYNLL1, ECHS1, ECI1, ECI2, EDC3, EDC4, EDRF1, EEF1A1, EEF1B2, EEF1G, EEF2, EEFSEC, EFHD2, EFL1, EFTUD2, EGLN1, EHBP1, EHD1, EHMT1, EHMT2, EIF1AD, EIF2B3, EIF2B4, EIF2B5, EIF2D, EIF2S1, EIF2S2, EIF2S3, EIF3A, EIF3B, EIF3CL, EIF3D, EIF3G, EIF3H, EIF3I, EIF3L, EIF4A1, EIF4EBP1, EIF4EBP2, EIF4G1, EIF4G3, EIF4H, EIF5, EIF5A, EIF5B, ELAC2, ELAVL1, ELOB, ELOC, ELP2, EMC10, EML4, ENGASE, ENO1, ENTR1, EP400, EPB41L5, EPRS1, EPS15L1, ERAL1, ERC1, ERCC6, ERCC6L, ERH, ERMP1, ERO1A, ERP29, ESD, ESS2, ESYT1, ESYT2, ETFB, ETFDH, EWSR1, EXOC2, EXOC5, EXOC6, EXOSC1, EXOSC10, EXOSC6, EXOSC7, EZR, F8A1, FABP5, FAF2, FAM120A, FANCA, FANCI, FARSB, FASN, FASTKD1, FASTKD4, FBL, FDFT1, FECH, FH, FHL1, FHOD1, FIP1L1, FKBP3, FKBP8, FLII, FLNA, FLNB, FN3K, FNBP1L, FNBP4, FOXC1, FOXK1, FSCN1, FTO, FTSJ1, FTSJ3, FUBP1, FUS, FYCO1, G3BP1, G6PC3, G6PD, GAK, GALK1, GAMT, GANAB, GAPDH, GAPVD1, GART, GATAD2B, GATB, GATD1, GBF1, GCDH, GCLM, GCN1, GDI1, GDI2, GEMIN2, GEMIN4, GEMIN6, GEMIN7, GFPT1, GFPT2, GFUS, GIGYF2, GINS3, GIT1, GLDC, GLO1, GLOD4, GLRX3, GLRX5, GLS, GLUD1, GLYR1, GMIP, GMPPA, GMPPB, GMPR2, GMPS, GNAI2, GNB1, GNB1L, GNB2, GNL1, GNL2, GNL3, GNL3L, GNPAT, GOLGA2, GOLGA3, GOLGB1, GON7, GOPC, GOT1, GPATCH1, GPHN, GPKOW, GPS1, GPSM1, GPX1, GRB2, GRIPAP1, GRPEL1, GRWD1, GSK3A, GSK3B, GSPT1, GSPT2, GSR, GSTCD, GSTM3, GSTO1, GSTZ1, GTF2B, GTF2E2, GTF2F1, GTF2F2, GTF2I, GTF3C1, GTF3C4, GTPBP1, GTPBP4, GUSB, GYS1, H3-3A, H3C1, H3C15, HADHA, HADHB, HARS1, HAT1, HAUS3, HAUS5, HAUS7, HCCS, HCFC1, HDGF, HDGFL2, HDHD3, HDLBP, HEATR6, HECTD1, HELLS, HERC4, HERC5, HEXIM1, HGH1, HIGD2A, HINT1, HJURP, HK1, HK2, HLA-A, HLTF, HMBS, HMGB1, HMGB3, HMGCS1, HMMR, HMOX2, HNRNPA0, HNRNPA1, HNRNPA3, HNRNPAB, HNRNPD, HNRNPDL, HNRNPF, HNRNPH1, HNRNPK, HNRNPL, HNRNPLL, HNRNPM, HNRNPR, HNRNPU, HNRNPUL1, HNRNPUL2, HOXA10, HOXA13, HOXD11, HPCAL1, HPRT1, HS1BP3, HSD17B10, HSD17B4, HSDL2, HSP90AA1, HSP90AB1, HSP90B1, HSPA1A, HSPA4, HSPA4L, HSPA8, HSPA9, HSPD1, HSPH1, HUWE1, HYCC1, IAH1, IARS1, IARS2, IBA57, IDE, IDH2, IDH3A, IDH3G, IFIT5, IGF2R, IK, IKBKG, ILF2, ILF3, ILK, ILKAP, IMMT, IMP3, IMPDH2, INA, INCENP, INF2, INO80, INPP5K, INPPL1, INTS1, INTS10, IPO4, IPO5, IPO7, IQGAP1, IQSEC1, IRAK1, IRF2BP1, IRF2BP2, IRF2BPL, IRGQ, IRS4, ISCU, ISYNA1, ITPA, IVNS1ABP, JPT2, JUN, JUP, KARS1, KCTD12, KDM1A, KDM3B, KDM5C, KDM6A, KHDRBS1, KHSRP, KIF11, KIF15, KIF1B, KIF1C, KIF20A, KIF22, KIF23, KIF2A, KIF2C, KIF4A, KIF5B, KIFBP, KIFC1, KLC1, KLHDC4, KMT2A, KMT2B, KMT2D, KNOP1, KPNA2, KPNA6, KYAT3, L3HYPDH, LAMC1, LANCL2, LAP3, LARP1, LARP4, LARP4B, LARP7, LARS1, LAS1L, LDHA, LDHB, LEMD3, LETM1, LGALS1, LIMD1, LIMS1, LIN28B, LLGL1, LMF2, LMNB1, LMNB2, LOC102724594, LPP, LRBA, LRCH2, LRPPRC, LRRC1, LRRC41, LRRC47, LRRC59, LRRFIP1, LRWD1, LSM11, LSM14A, LSM14B, LSM4, LSM7, LTA4H, LUC7L3, LUZP1, LYAR, LYPLA2, LYRM7, LYSMD1, LZTS2, MACF1, MACO1, MACROD1, MACROH2A1, MAFB, MAGED2, MAP1B, MAP1S, MAP2K2, MAP2K3, MAP2K4, MAP2K6, MAP2K7, MAP3K5, MAP3K7, MAP4, MAP4K4, MAP7, MAP7D1, MAP9, MAPK3, MAPRE1, MARS2, MAT2A, MATR3, MBD3, MBIP, MBOAT2, MCCC2, MCM2, MCM3, MCM3AP, MCM4, MCM5, MCM6, MCM7, MCMBP, MDH1, MDH2, MDN1, ME1, ME2, MED1, MED14, MED15, MED23, MED24, MED4, MED9, MEPCE, MESD, METAP2, METTL16, METTL3, MFF, MGA, MGARP, MGME1, MICALL1, MICOS13, MICU2, MIDEAS, MIEN1, MIF4GD, MINPP1, MKI67, MKLN1, MLH1, MMAB, MMS19, MOB4, MORF4L2, MPG, MPI, MPP1, MPRIP, MPZL1, MRE11, MRI1, MRM3, MRPL10, MRPL12, MRPL14, MRPL21, MRPL27, MRPL37, MRPL39, MRPL54, MRPS11, MRPS12, MRPS17, MRPS18C, MRPS22, MRPS27, MRPS5, MRPS6, MRPS7, MRRF, MSANTD2, MSH2, MSH3, MSH6, MSL1, MSN, MTA1, MTA2, MTAP, MTCH1, MTCH2, MTCL2, MTFR1, MTHFD1, MTHFD1L, MTHFD2, MTMR1, MTMR12, MVB12A, MVK, MYBBP1A, MYH10, MYH9, MYL12B, MYO18A, MYO1C, MYO6, NAA15, NAA25, NAA30, NAA35, NACC1, NAMPT, NARS1, NASP, NAXE, NBN, NCAPD2, NCAPD3, NCAPG, NCAPH, NCK1, NCKAP1, NCOR1, NDC1, NDC80, NDFIP1, NDRG3, NDUFAB1, NDUFS6, NDUFV1, NDUFV2, NECTIN2, NEK9, NES, NFKB1, NFKB2, NFKBIL1, NFU1, NFX1, NHERF2, NHLRC2, NHP2, NHSL3, NIBAN2, NIFK, NIPBL, NIPSNAP1, NISCH, NKAP, NKRF, NKX2-5, NMD3, NME3, NMT2, NOB1, NOC3L, NOL11, NOL9, NOM1, NONO, NOP56, NOP58, NOSIP, NOTCH2, NPEPPS, NPM1, NPM3, NR2C2AP, NR3C1, NRBF2, NRDE2, NSD2, NSDHL, NSF, NSMCE3, NSRP1, NSUN2, NSUN5, NT5C3B, NT5DC1, NTMT1, NTPCR, NUBP1, NUBP2, NUDC, NUDCD1, NUDCD2, NUDT9, NUFIP2, NUMA1, NUMB, NUP107, NUP153, NUP155, NUP188, NUP205, NUP210, NUP214, NUP35, NUP50, NUP54, NUP58, NUP62, NUP85, NUP88, NUP93, NUP98, NVL, OAT, OCIAD1, OFD1, OGDH, OGFR, OGT, OLA1, OPA1, OPTN, ORC3, ORC4, ORC5, OSBPL11, OSBPL8, OSBPL9, OTUB1, OTUD3, OTULIN, OTULINL, OXR1, P4HA2, PA2G4, PABPC1, PABPC4, PACSIN3, PAF1, PAFAH1B2, PAICS, PAIP1, PAK3, PAK4, PALM2AKAP2, PALS1, PAPSS1, PARD3, PARG, PARK7, PARN, PARP1, PAXIP1, PAXX, PBK, PBRM1, PCBP1, PCBP2, PCM1, PCNA, PDCD11, PDCD2, PDCD2L, PDCD4, PDCD6IP, PDE12, PDF, PDHA1, PDHX, PDIA4, PDIA6, PDLIM1, PDLIM5, PDS5A, PDS5B, PDSS2, PDXDC1, PEAK1, PEBP1, PEF1, PEG10, PEPD, PES1, PEX5, PFAS, PFKL, PFKM, PFKP, PFN1, PGAM1, PGD, PGK1, PGLS, PGM3, PGP, PGRMC1, PHAF1, PHB1, PHC2, PHF3, PHF5A, PHF6, PHGDH, PHIP, PHKA1, PHKB, PI4KA, PICALM, PIK3R4, PIN1, PIP5K1A, PISD, PITRM1, PKM, PKN1, PKN2, PLA2G4A, PLD6, PLEC, PLEKHA7, PLIN3, PLK1, PLRG1, PLS3, PMF1, PML, PMPCB, PNO1, PNP, PNPLA6, PODXL, PODXL2, POLA1, POLD1, POLD2, POLE, POLR1A, POLR1D, POLR1E, POLR1F, POLR1G, POLR2B, POLR2F, POLR2I, POLR3A, POLR3E, POLRMT, POM121, PON2, POP1, POP7, POTEE, PPA1, PPAT, PPFIA3, PPFIBP1, PPHLN1, PPIA, PPIG, PPIL4, PPM1G, PPME1, PPOX, PPP1R3D, PPP2R1A, PPP2R5C, PPP4C, PPP4R1, PPP5C, PPP6C, PPP6R1, PPP6R3, PQBP1, PRC1, PRDX1, PRDX2, PRDX3, PRDX4, PRDX5, PRDX6, PREB, PREP, PRIM1, PRIM2, PRKAA2, PRKAR1A, PRKD2, PRKDC, PRKG1, PRKRA, PRMT1, PRMT5, PRPF19, PRPF3, PRPF38B, PRPF40A, PRPF6, PRPS1, PRPSAP2, PRRC2A, PRRC2B, PRRC2C, PSAT1, PSIP1, PSMA1, PSMA4, PSMB5, PSMC1, PSMC2, PSMC3, PSMC5, PSMD1, PSMD10, PSMD13, PSMD14, PSMD2, PSMD4, PSMD7, PSMD9, PSME1, PSME2, PSME3, PSMF1, PSPC1, PTBP1, PTBP3, PTCD3, PTGES3, PTK7, PTPN11, PTPRK, PTRHD1, PUM1, PURA, PWP2, PYCR1, PYCR2, PYGB, PYGL, PYURF, QKI, QRSL1, QSER1, QTRT2, R3HDM2, RAB11FIP1, RAB11FIP5, RAB14, RAB18, RAB2B, RAB3GAP1, RABEPK, RABGAP1, RABGEF1, RAC1, RACK1, RAD21, RAD50, RAD51AP1, RAD54L2, RADX, RAF1, RAI1, RAI14, RALGAPA1, RAN, RANBP1, RANBP10, RANBP2, RANBP3, RANBP9, RANGAP1, RAPGEF1, RAPGEF6, RARS1, RARS2, RASA2, RAVER2, RBBP7, RBM12, RBM14, RBM15B, RBM17, RBM22, RBM25, RBM26, RBM27, RBM33, RBM39, RBM5, RBM8A, RBMXL1, RBPJ, RCC1, RCC2, RDH14, RECQL4, RECQL5, REEP5, RELA, RELCH, REXO4, RFC1, RFC2, RFC3, RFC4, RHOC, RHOG, RHOT2, RIF1, RIMOC1, RING1, RIOK2, RIOX1, RIPK2, RLIG1, RNASEH2B, RNASEH2C, RNF114, RNF146, RNF181, RNF2, RNF20, RNF31, RNF7, RNH1, RNPEP, RO60, ROCK1, ROCK2, RPA3, RPAIN, RPAP1, RPL10, RPL10A, RPL11, RPL12, RPL13A, RPL14, RPL17, RPL18, RPL18A, RPL22, RPL23, RPL24, RPL27A, RPL28, RPL3, RPL30, RPL32, RPL34, RPL36, RPL4, RPL5, RPL7, RPL7A, RPL8, RPL9, RPLP0, RPLP1, RPN1, RPRD1A, RPRD1B, RPRD2, RPS11, RPS12, RPS14, RPS17, RPS2, RPS21, RPS23, RPS25, RPS27A, RPS28, RPS3, RPS3A, RPS4X, RPS5, RPS6, RPS6KA3, RPS6KA5, RPS6KB2, RPS8, RPUSD3, RRBP1, RRM1, RRN3, RRP1B, RRP7A, RRP8, RRS1, RSBN1L, RSF1, RSL1D1, RSRC2, RTCA, RTCB, RTF1, RTN3, RTRAF, RUFY1, RUVBL1, SACS, SAE1, SAFB, SAMHD1, SAMM50, SAP30BP, SAPCD2, SARAF, SARS2, SART3, SASS6, SBF1, SCAF1, SCAF4, SCFD1, SCML2, SCP2, SCRN3, SCYL1, SDE2, SDHA, SDHAF3, SEC13, SEC22A, SEC23IP, SEC24B, SEC24D, SEC31A, SEC61A1, SEC63, SECISBP2, SELENOO, SENP3, SENP6, SERBP1, SETD1A, SETD2, SETDB1, SETX, SF1, SF3A3, SF3B1, SF3B5, SF3B6, SFPQ, SFXN1, SFXN4, SGTA, SH3BP1, SH3GL1, SH3RF3, SHB, SHMT1, SHMT2, SHOC2, SHPRH, SHTN1, SIRT1, SKIC3, SLAIN1, SLBP, SLC12A9, SLC25A13, SLC25A4, SLC25A5, SLC30A1, SLC3A2, SLC4A1AP, SLC7A1, SLC7A6OS, SLFN11, SLIRP, SLK, SMAP2, SMARCA4, SMARCAD1, SMARCB1, SMARCC1, SMARCD1, SMARCE1, SMC1A, SMC2, SMC3, SMC4, SMC5, SMCHD1, SMG1, SMNDC1, SMPD4, SMURF2, SNAP23, SNAP47, SND1, SNRNP200, SNRNP70, SNRPC, SNRPD2, SNRPD3, SNRPF, SNTB2, SNU13, SNX12, SNX2, SNX27, SNX3, SNX6, SNX9, SOAT1, SON, SORD, SOWAHC, SP1, SPAG5, SPAG7, SPAG9, SPART, SPAST, SPATS2L, SPCS2, SPECC1L, SPTAN1, SPTBN1, SPTBN2, SPTY2D1, SQSTM1, SRCAP, SRGAP2, SRP19, SRP54, SRP68, SRP72, SRP9, SRPK1, SRPRA, SRRM2, SRSF1, SRSF3, SRSF4, SRSF6, SRSF9, SS18, SSB, SSRP1, STAG2, STAMBP, STIM1, STIM2, STIP1, STK10, STK24, STK26, STK3, STK38, STK39, STOML2, STRAP, STRBP, STRIP1, STRN, STRN4, STUB1, STX12, STX4, STX8, STXBP3, SUGP2, SUGT1, SUN1, SUPT16H, SUPT20H, SUPT5H, SUPT6H, SURF2, SURF4, SURF6, SUZ12, SVBP, SVIL, SYMPK, SYNCRIP, SYNE2, SYNRG, TACC3, TACO1, TAF1, TAF15, TAF4, TAF6, TAF7L, TAGLN2, TANC1, TARDBP, TARS1, TASOR, TBC1D10B, TBC1D13, TBC1D15, TBC1D22A, TBC1D24, TBC1D4, TBC1D5, TBC1D9B, TBCC, TBCD, TBCE, TBL2, TBL3, TCERG1, TCF25, TCOF1, TCP1, TECR, TELO2, TES, THADA, THOC2, THOC3, THOC6, THOC7, THOP1, THUMPD3, TIGAR, TIMCC, TIPRL, TJP1, TJP2, TK1, TKT, TLN1, TMEM192, TMEM209, TMEM214, TMOD3, TMPO, TNC, TNPO1, TNPO3, TNRC6A, TOE1, TOMM34, TOMM40, TOMM70, TONSL, TOP1, TOP2A, TOP2B, TOPBP1, TOR1AIP2, TP53, TP53BP1, TPI1, TPM4, TPP2, TPR, TPT1, TPX2, TRA2A, TRA2B, TRAF2, TRAFD1, TRAP1, TRAPPC13, TRAPPC4, TRIM25, TRIM28, TRIM33, TRIO, TRIP11, TRIP12, TRIP13, TRMT1, TRMT10C, TRMT112, TRMT1L, TRMT2A, TRUB1, TSC1, TSNAX, TSPO, TSR1, TSR2, TTC4, TTF1, TTLL12, TUBA1A, TUBA1B, TUBA1C, TUBB, TUBB2A, TUBB4A, TUBB6, TUBG1, TWF2, TXLNA, TXLNG, TXN, TXNDC17, TXNRD1, TYMS, U2SURP, UBA2, UBA52, UBA6, UBAP2, UBE2D3, UBE2E1, UBE2G2, UBE2L3, UBE2N, UBE2O, UBE2Q1, UBE2S, UBE4B, UBR1, UBR2, UBR5, UBR7, UBXN4, UBXN6, UHRF1, UIMC1, UNC45A, UNC93B1, UPF1, UQCC2, UQCRC1, URB1, URB2, UROD, USO1, USP10, USP14, USP16, USP22, USP24, USP28, USP3, USP34, USP47, USP48, USP54, USP7, USP9X, UTP15, UTP18, UTP3, UTRN, VAPA, VARS1, VASP, VAT1, VCP, VDAC1, VDAC2, VDAC3, VEZF1, VIM, VIRMA, VPS18, VPS35, VPS4B, VPS51, VRK1, VRK3, WAC, WAPL, WASF2, WASL, WBP2, WDFY1, WDHD1, WDR1, WDR18, WDR26, WDR36, WDR43, WDR45B, WDR46, WDR73, WIPI2, WNK3, WRNIP1, WTAP, XAB2, XIAP, XPC, XPNPEP1, XPO1, XPO4, XPO5, XPOT, XPR1, XRCC5, XRN2, YARS2, YES1, YJU2, YLPM1, YME1L1, YTHDC1, YTHDC2, YWHAE, YWHAQ, YWHAZ, ZBTB10, ZBTB21, ZC3H11A, ZC3H14, ZC3H4, ZC3HAV1, ZC3HAV1L, ZC3HC1, ZDHHC13, ZFAND5, ZFR, ZMYM2, ZMYM3, ZMYM4, ZMYND8, ZNF148, ZNF217, ZNF280C, ZNF281, ZNF318, ZNF428, ZNF503, ZNF512, ZNF644, ZNF687, ZNF709, ZNF740, ZNF746, ZNF768, ZNF770, ZNRD2, ZRANB2, ZW10, ZWINT
Column: 42004_2024_1162_MOESM5_ESM.xlsx-1_to_1_SPS-MS3-Unnamed_1

Genes (2015): AAAS, AAR2, AARS1, AARS2, AARSD1, AASS, ABCE1, ABCF1, ABCF2, ABHD12, ABL1, ABL2, ABRACL, ACAA1, ACAA2, ACADSB, ACADVL, ACAT1, ACAT2, ACBD3, ACIN1, ACLY, ACO2, ACOT2, ACOX1, ACSL3, ACTB, ACTG1, ACTL6A, ACTN1, ACTN4, ACTR10, ACTR1A, ACTR2, ACTR3, ACTR5, ACTR6, ADAR, ADD1, ADD3, ADISSP, ADK, ADPGK, ADSS2, AFDN, AFG2A, AFG2B, AFG3L2, AGL, AGO2, AHCYL1, AHNAK, AHSG, AIFM1, AIMP2, AK1, AK2, AKAP1, AKAP11, AKAP12, AKAP13, AKAP17A, AKAP8, AKAP9, AKR1A1, AKR1B1, AKT1S1, AKT2, ALDH16A1, ALDH18A1, ALDH1B1, ALDH5A1, ALDH6A1, ALDH7A1, ALDOA, ALKBH4, ALKBH5, AMBRA1, AMMECR1L, AMOT, AMPD2, ANAPC16, ANAPC5, ANAPC7, ANGEL2, ANKFY1, ANKHD1, ANKLE2, ANKMY2, ANKRD17, ANKRD52, ANLN, ANP32A, ANP32E, ANXA11, ANXA2, ANXA5, ANXA7, AP1AR, AP1B1, AP2A1, AP3D1, APBB1, APC, APEH, APEX1, API5, APIP, APPL1, APRT, APTX, AQR, ARAF, ARF1, ARF4, ARF6, ARFGAP1, ARFGEF2, ARHGDIA, ARHGEF1, ARHGEF12, ARHGEF2, ARID1A, ARID2, ARL2BP, ARMC10, ARMC6, ARMCX1, ARPC1A, ASCC3, ASNS, ASPM, ASPSCR1, ASS1, ATAD1, ATAD3B, ATF2, ATF7, ATG16L1, ATG4B, ATG7, ATG9A, ATIC, ATOX1, ATP13A3, ATP1A1, ATP2A2, ATP5F1A, ATP5F1C, ATP5MF, ATP5PD, ATP5PO, ATP6V0A2, ATP6V1A, ATP6V1B2, ATP6V1G1, ATR, ATRX, ATXN10, ATXN2, ATXN7L3B, AUP1, AURKA, AURKB, AVEN, BABAM1, BAG3, BAG5, BAZ1A, BAZ1B, BAZ2A, BCAS2, BCAT2, BCKDHB, BCLAF1, BCOR, BCORL1, BCR, BDH1, BICD2, BIRC6, BLM, BLMH, BLOC1S1, BLOC1S2, BLTP3B, BOD1L1, BOP1, BORCS6, BPNT1, BPTF, BRAP, BRAT1, BRD7, BSDC1, BSG, BTAF1, BTF3, BUB1, BUB3, BZW1, C10orf88, C18orf21, C19orf47, C1QBP, C3orf38, C5orf22, C5orf24, C8orf33, C9orf78, CA2, CA8, CABLES1, CACUL1, CAD, CALR, CAMK1, CAMK2D, CAND1, CAP1, CAPN2, CAPZA2, CAPZB, CARM1, CARMIL1, CARS1, CASP8, CAST, CBL, CBR1, CBX1, CBX2, CBX3, CBX8, CC2D1A, CCAR1, CCAR2, CCDC50, CCDC88C, CCDC9, CCDC97, CCNH, CCNT1, CCT2, CCT3, CCT4, CCT5, CCT6A, CCT7, CCT8, CCZ1B, CD2AP, CD2BP2, CDAN1, CDC123, CDC16, CDC27, CDC34, CDC37, CDC40, CDC42, CDC50A, CDC5L, CDK11B, CDK12, CDK13, CDK19, CDK5, CDK5RAP3, CDK8, CDKAL1, CDKN2A, CDKN2AIP, CEBPB, CEBPZ, CELF1, CELF2, CENPH, CEP131, CEP135, CEP170, CEP44, CEP55, CEP78, CEP97, CEPT1, CERS5, CFAP36, CFL1, CGGBP1, CHAF1A, CHAF1B, CHD3, CHD4, CHD8, CHEK2, CHERP, CHLSN, CHML, CHMP5, CHRAC1, CHTF18, CHUK, CIAO1, CIAO2B, CIAO3, CIAPIN1, CISD2, CIZ1, CKAP2L, CKAP4, CKAP5, CKB, CKMT1A, CLIC1, CLIC4, CLINT1, CLNS1A, CLP1, CLTC, CLUH, CMBL, CMTM7, CNBP, CNN2, CNN3, CNOT1, CNOT10, CNOT12, CNOT3, CNOT4, CNP, COASY, COG5, COIL, COMT, COP1, COPA, COPB1, COPB2, COPG1, COPG2, COPS4, COPS6, COPS7A, CORO1C, CORO7, CPNE1, CPOX, CPPED1, CPSF2, CPSF3, CPSF6, CPVL, CRBN, CRKL, CRLF3, CROT, CRTC2, CS, CSDE1, CSE1L, CSK, CSNK2A2, CSNK2B, CSRP1, CSRP2, CSTB, CSTF2, CSTF2T, CSTF3, CTBP1, CTBP2, CTCF, CTNNA1, CTNNB1, CTNND1, CTPS1, CTSB, CTSZ, CTTN, CUTA, CUX1, CWC27, CWF19L1, CWF19L2, CYC1, CYFIP1, DAXX, DCAF5, DCAF7, DCK, DCP1B, DCTN1, DCTN2, DCTN3, DCTN4, DCTPP1, DCXR, DDB2, DDI2, DDTL, DDX1, DDX17, DDX20, DDX21, DDX24, DDX39A, DDX39B, DDX3X, DDX42, DDX46, DDX5, DDX50, DDX51, DDX52, DDX54, DDX56, DENND4A, DENND4C, DENND6A, DENR, DERA, DESI1, DESI2, DGCR8, DHX30, DHX36, DHX37, DHX40, DHX9, DIAPH1, DIAPH2, DICER1, DIDO1, DIS3, DLAT, DLD, DLG1, DLG3, DLGAP5, DLST, DNAAF2, DNAAF5, DNAJA1, DNAJC10, DNAJC11, DNAJC2, DNAJC7, DNM1L, DNM2, DNMT1, DNMT3A, DNMT3B, DNTTIP1, DOCK4, DOK1, DPF2, DPYSL3, DRG1, DSG2, DSN1, DSP, DSTN, DTL, DUS1L, DUS2, DUS3L, DUSP11, DUSP12, DUSP3, DVL2, DYNC1H1, DYNC1I2, DYNC1LI2, DYNC2I2, DYNLL1, DYNLT3, ECHS1, ECI1, ECI2, EDC3, EDC4, EEF1A1, EEF1B2, EEF1D, EEF1G, EEF2, EEFSEC, EFHD2, EFL1, EGLN1, EHD1, EHMT1, EHMT2, EIF1, EIF2B2, EIF2B3, EIF2B4, EIF2B5, EIF2D, EIF2S1, EIF2S3, EIF3A, EIF3B, EIF3CL, EIF3D, EIF3G, EIF3H, EIF3I, EIF3L, EIF3M, EIF4A1, EIF4EBP1, EIF4EBP2, EIF4ENIF1, EIF4G1, EIF4G3, EIF4H, EIF5, EIF5A, EIF5B, ELAC2, ELAVL1, ELOB, ELOC, ELP1, ELP2, EMC10, EML4, EMSY, ENGASE, ENO1, EP400, EPB41L5, EPRS1, EPS15L1, ERAL1, ERC1, ERCC6, ERCC6L, ERH, ERMP1, ERO1A, ERP29, ESD, ESS2, ESYT1, ESYT2, ETFB, ETFDH, EWSR1, EXOC2, EXOC5, EXOC6, EXOC6B, EXOC7, EXOSC1, EXOSC10, EXOSC3, EXOSC4, EXOSC6, EXOSC7, EZR, F8A1, FABP5, FADD, FAF1, FAF2, FAM120A, FANCI, FARSA, FARSB, FASN, FASTKD1, FASTKD4, FBL, FBXO30, FBXO5, FDFT1, FECH, FEN1, FH, FHL1, FHOD1, FIGNL1, FIP1L1, FKBP15, FKBP1A, FKBP3, FKBP8, FLII, FLNA, FLNB, FLNC, FN3K, FNBP1L, FNBP4, FOXC1, FOXK1, FRYL, FSCN1, FTO, FTSJ1, FTSJ3, FUBP1, FUBP3, FUS, FYCO1, G6PC3, G6PD, GAK, GALK1, GAMT, GANAB, GAPDH, GAPDHS, GAPVD1, GAR1, GART, GATAD2B, GATB, GATD1, GBF1, GCAT, GCC2, GCDH, GCLM, GCN1, GDI1, GEMIN2, GEMIN4, GEMIN7, GFPT1, GFPT2, GFUS, GIGYF2, GIT1, GLDC, GLMN, GLO1, GLRX3, GLRX5, GLS, GLUD1, GLYR1, GMIP, GMPPA, GMPR2, GMPS, GNAI2, GNB1, GNB1L, GNB2, GNL2, GNL3, GNL3L, GNPAT, GOLGA2, GOLGA3, GOLGB1, GON7, GOPC, GOT2, GPATCH1, GPATCH8, GPHN, GPI, GPKOW, GPS1, GPSM1, GPX1, GRB2, GRPEL1, GRWD1, GSK3A, GSPT2, GSR, GSTCD, GSTM3, GSTO1, GSTP1, GTF2B, GTF2E2, GTF2F1, GTF2F2, GTF2I, GTF3C1, GTF3C2, GTF3C5, GTPBP1, GTPBP4, GUSB, GYS1, H3-3A, H3C1, H3C15, HADHA, HADHB, HAT1, HAUS3, HAUS5, HAUS7, HBS1L, HCCS, HCFC1, HDAC3, HDAC6, HDGF, HDGFL2, HEATR6, HECTD1, HELLS, HERC2, HERC4, HERC5, HEXIM1, HINT1, HIP1R, HJURP, HK1, HK2, HLA-A, HLTF, HMG20B, HMGB1, HMGB3, HMGCS1, HMMR, HMOX2, HNRNPA1, HNRNPA3, HNRNPD, HNRNPDL, HNRNPF, HNRNPH1, HNRNPK, HNRNPL, HNRNPLL, HNRNPM, HNRNPR, HNRNPU, HNRNPUL1, HNRNPUL2, HOOK1, HOXA10, HOXA13, HOXD11, HPCAL1, HPRT1, HS1BP3, HSD17B10, HSD17B4, HSDL2, HSP90AA1, HSP90AB1, HSP90B1, HSPA1A, HSPA4, HSPA4L, HSPA8, HSPA9, HSPD1, HSPH1, HUWE1, HYCC1, IAH1, IARS1, IARS2, IBA57, IDE, IDH2, IDH3A, IDH3G, IFIT5, IGF2BP3, IGF2R, IK, ILF2, ILF3, ILK, ILKAP, IMMT, IMPDH2, INA, INF2, ING5, INPP5K, INPPL1, INTS1, INTS14, IPO4, IPO5, IPO7, IQGAP1, IQSEC1, IRAK1, IRF2BP1, IRF2BPL, IRGQ, IRS4, ISCU, ISYNA1, ITPA, ITPR2, IVNS1ABP, JUN, JUP, KARS1, KCTD12, KCTD15, KDM1A, KDM3B, KDM5C, KDM6A, KHSRP, KIDINS220, KIF11, KIF15, KIF1B, KIF21A, KIF22, KIF23, KIF2A, KIF2C, KIF4A, KIF5B, KIF7, KIFBP, KIFC1, KIN, KLC1, KMT2A, KMT2D, KNOP1, KPNA2, KPNA6, KPNB1, KTN1, KYAT3, L3HYPDH, LAMC1, LANCL2, LAP3, LARP1, LARP4, LARP4B, LARP6, LARS1, LAS1L, LATS1, LDB1, LDHA, LDHB, LDLRAP1, LEMD3, LETM1, LGALS1, LIMD1, LIMS1, LLGL1, LMF2, LMNB1, LMNB2, LOC102724594, LONP1, LPCAT2, LPCAT4, LPP, LRBA, LRCH2, LRPPRC, LRRC1, LRRC40, LRRC47, LRRC59, LRRFIP1, LRWD1, LSM11, LSM14A, LSM14B, LSM4, LSM5, LSM7, LTA4H, LTN1, LUC7L, LUC7L3, LUZP1, LYRM7, LZTS2, MACF1, MACROD1, MACROH2A1, MAFB, MAGED2, MAP1B, MAP1S, MAP2K2, MAP2K3, MAP2K4, MAP2K6, MAP2K7, MAP3K5, MAP3K7, MAP4, MAP4K4, MAP7, MAP7D1, MAP9, MAPK1, MAPK14, MAPK9, MAPKAP1, MAPRE1, MARK3, MASTL, MAT2A, MATR3, MAVS, MBD3, MBIP, MBOAT2, MCM10, MCM2, MCM3, MCM3AP, MCM4, MCM5, MCM6, MCM7, MCMBP, MCTS1, MDC1, MDH1, MDH2, MDN1, ME1, ME2, MED1, MED12, MED14, MED15, MED4, MED6, MELK, MEPCE, MESD, METAP1, METAP2, METTL13, METTL16, MEX3D, MGA, MGARP, MGME1, MICALL1, MICOS13, MICU2, MID1IP1, MIEN1, MIF, MINDY3, MIS18A, MKI67, MKLN1, MKRN1, MLH1, MLX, MMAB, MMS19, MOB4, MON2, MORF4L2, MPG, MPI, MPP1, MPP2, MPRIP, MPZL1, MRI1, MRM3, MRPL10, MRPL12, MRPL27, MRPL37, MRPL54, MRPS11, MRPS17, MRPS18C, MRPS25, MRPS5, MRPS6, MRPS7, MRPS9, MRRF, MRTFA, MSANTD2, MSH2, MSH3, MSH6, MSL1, MSN, MSRB2, MTA1, MTA2, MTAP, MTCH1, MTCH2, MTG1, MTHFD1, MTHFD1L, MTHFD2, MTMR1, MTMR12, MTPAP, MTREX, MVB12A, MVD, MYBBP1A, MYH10, MYH9, MYL12B, MYO1C, MYO6, NAA15, NAA25, NAA30, NAA35, NACC1, NADK, NAMPT, NANS, NAP1L1, NASP, NAT10, NAXE, NBN, NCAPD2, NCAPD3, NCAPG, NCAPH, NCBP1, NCK1, NCKAP1, NCOA2, NCOR1, NDC1, NDFIP1, NDRG3, NDUFAB1, NDUFV1, NDUFV2, NECAP1, NECAP2, NECTIN2, NEK7, NEK9, NES, NFKB1, NFKB2, NFKBIL1, NFU1, NFX1, NHERF2, NHLRC2, NHP2, NHSL3, NIBAN2, NIFK, NIPBL, NIPSNAP1, NISCH, NKAP, NKRF, NKX2-5, NLRX1, NME1, NME3, NOB1, NOC3L, NOC4L, NOL9, NOM1, NONO, NOP56, NOP58, NOP9, NOSIP, NOTCH2, NPEPPS, NPM1, NPM3, NR2C2AP, NR2F1, NR3C1, NRBF2, NRDE2, NSD1, NSD2, NSDHL, NSF, NSMCE3, NSUN2, NSUN5, NT5C3B, NT5DC1, NTMT1, NTPCR, NUBP1, NUBP2, NUCLEOLIN, NUDC, NUDCD1, NUDCD2, NUDT4, NUDT9, NUFIP2, NUMA1, NUMB, NUP107, NUP153, NUP155, NUP160, NUP188, NUP205, NUP210, NUP214, NUP35, NUP50, NUP54, NUP58, NUP62, NUP85, NUP88, NUP93, NUP98, NUS1, NUSAP1, NVL, NXF1, OAT, OCIAD1, OFD1, OGDH, OGFR, OGT, OLA1, OPA1, ORC4, ORC5, OSBP, OSBPL11, OSBPL3, OSBPL8, OSBPL9, OSGEP, OSTC, OTUD6B, OTULINL, OXCT1, OXR1, P4HA2, PABPC4, PACSIN3, PAF1, PAFAH1B2, PAICS, PAIP1, PAK3, PAK4, PALM2AKAP2, PALS1, PAPSS1, PARD3, PARG, PARK7, PARN, PARP1, PAXX, PBK, PBRM1, PCBP1, PCBP2, PCCB, PCK2, PCLAF, PCM1, PCNA, PDCD11, PDCD2, PDCD2L, PDCD4, PDCD6IP, PDCL, PDE12, PDF, PDHA1, PDHX, PDIA4, PDIA6, PDK3, PDLIM1, PDLIM5, PDS5A, PDSS2, PDXDC1, PEBP1, PEF1, PEG10, PEPD, PES1, PEX1, PEX19, PEX3, PEX5, PFAS, PFKL, PFKM, PFKP, PFN1, PGAM1, PGD, PGK1, PGM3, PGP, PGRMC1, PHAX, PHB1, PHC2, PHF10, PHF3, PHF5A, PHF6, PHGDH, PHIP, PHKA1, PHKB, PHKG2, PHRF1, PI4KA, PIK3C2A, PIK3R2, PIK3R4, PIN1, PIP4K2B, PIP5K1A, PITHD1, PITRM1, PKM, PKN1, PKN2, PLA2G4A, PLEC, PLIN3, PLK1, PLRG1, PLS3, PML, PNO1, PNP, PNPLA6, PODXL, PODXL2, POGZ, POLA1, POLA2, POLD1, POLD2, POLDIP3, POLE, POLE3, POLR1A, POLR1D, POLR1E, POLR1G, POLR2B, POLR2F, POLR2I, POLR3A, POLR3E, POLRMT, POM121C, PON2, POP1, PPA1, PPAT, PPFIA1, PPFIBP1, PPIA, PPIG, PPIL4, PPM1G, PPME1, PPOX, PPP1R12C, PPP1R3D, PPP2R1A, PPP2R5C, PPP4R1, PPP4R2, PPP5C, PPP6C, PPP6R1, PPP6R3, PQBP1, PRC1, PRDX1, PRDX2, PRDX3, PRDX4, PRDX5, PRDX6, PREB, PREP, PRKAA2, PRKAR2A, PRKCD, PRKCG, PRKD2, PRKDC, PRKG1, PRKRA, PRMT1, PRMT5, PRP4K, PRPF19, PRPF3, PRPF38B, PRPF4, PRPF40A, PRPF6, PRPS1, PRPSAP1, PRPSAP2, PRR12, PRRC2A, PRRC2B, PRRC2C, PRXL2A, PSAT1, PSIP1, PSMA1, PSMA2, PSMA4, PSMA5, PSMA6, PSMA7, PSMB5, PSMC1, PSMC2, PSMC3, PSMC5, PSMD1, PSMD10, PSMD13, PSMD14, PSMD2, PSMD4, PSMD7, PSMD9, PSME2, PSME3, PSMF1, PSMG1, PTBP1, PTBP3, PTCD3, PTGES3, PTGR1, PTK7, PTPN13, PTRHD1, PUM1, PURA, PWP2, PYCR1, PYCR2, PYGB, PYGL, PYURF, QRICH1, QRSL1, QSER1, QTRT2, R3HCC1, R3HDM2, RAB11FIP1, RAB11FIP5, RAB14, RAB18, RAB2B, RAB34, RAB3GAP1, RABGEF1, RABGGTA, RABL3, RAC1, RACGAP1, RACK1, RAD18, RAD21, RAD50, RAD51AP1, RAD54L2, RADX, RAF1, RAI1, RAI14, RAN, RANBP1, RANBP10, RANBP2, RANBP3, RANBP9, RANGAP1, RAP1GDS1, RAPGEF1, RAPH1, RARS1, RASA2, RAVER2, RBBP7, RBM14, RBM17, RBM22, RBM25, RBM27, RBM33, RBM39, RBM5, RBM6, RBM8A, RBPJ, RCC1, RCC2, RDH14, RECQL4, RECQL5, REEP5, RELCH, REXO4, RFC1, RFC2, RFC3, RFC4, RFXAP, RHOC, RHOG, RHOT1, RHOT2, RIF1, RIMOC1, RING1, RIOK2, RIOX1, RIPK2, RMDN3, RMI1, RMND5A, RNASEH2B, RNF114, RNF126, RNF181, RNF2, RNF20, RNF214, RNF7, RNH1, RNPEP, RO60, RPAIN, RPAP1, RPL10, RPL10A, RPL11, RPL12, RPL13A, RPL14, RPL17, RPL18, RPL18A, RPL22, RPL23, RPL24, RPL27A, RPL28, RPL3, RPL30, RPL32, RPL34, RPL36, RPL37, RPL38, RPL4, RPL5, RPL7, RPL7A, RPL8, RPL9, RPLP0, RPLP1, RPN1, RPRD1A, RPRD1B, RPRD2, RPS11, RPS12, RPS14, RPS15A, RPS17, RPS2, RPS20, RPS21, RPS23, RPS26, RPS27A, RPS28, RPS3, RPS3A, RPS4X, RPS5, RPS6, RPS6KA3, RPS6KB2, RPS8, RPSA, RPUSD3, RRAGC, RRBP1, RRM1, RRN3, RRP12, RRP1B, RRS1, RSBN1L, RSF1, RSL1D1, RSRC2, RTCB, RTF1, RTN3, RTRAF, RUFY1, RUVBL1, RXRB, SACS, SAE1, SAFB, SAFB2, SAMHD1, SAMM50, SAP30BP, SAPCD2, SARAF, SARM1, SARS2, SART1, SART3, SASS6, SBF1, SCAF1, SCML2, SCP2, SCRIB, SCYL1, SDHA, SDHAF3, SEC13, SEC23IP, SEC24B, SEC24D, SEC61A1, SEC63, SECISBP2, SELENOO, SENP3, SENP6, SERBP1, SETD1A, SETD2, SETDB1, SETX, SF1, SF3A3, SF3B1, SF3B3, SFPQ, SFXN1, SFXN4, SH3BP1, SH3GL1, SH3RF3, SHB, SHMT2, SHOC2, SHTN1, SIN3A, SIRT1, SIVA1, SKA1, SKIC3, SLAIN1, SLBP, SLC12A9, SLC19A1, SLC1A5, SLC25A13, SLC25A4, SLC25A5, SLC30A1, SLC30A7, SLC4A1AP, SLC7A6OS, SLFN11, SLIRP, SLK, SLMAP, SMAP2, SMARCA4, SMARCA5, SMARCAD1, SMARCB1, SMARCC1, SMARCC2, SMARCD1, SMARCE1, SMC1A, SMC2, SMC3, SMC4, SMC5, SMCHD1, SMN1, SMNDC1, SMPD4, SNAP23, SNAP47, SND1, SNRNP200, SNRNP40, SNRNP70, SNRPC, SNRPD2, SNRPD3, SNRPF, SNTB2, SNU13, SNX11, SNX2, SNX27, SNX3, SNX6, SNX9, SOAT1, SON, SORD, SOWAHC, SP1, SPAG5, SPAG9, SPART, SPAST, SPATS2L, SPCS2, SPEN, SPTAN1, SPTBN1, SPTBN2, SPTY2D1, SQSTM1, SRBD1, SRCAP, SREK1, SRGAP2, SRP54, SRP68, SRP72, SRP9, SRPK1, SRPRA, SRRM2, SRSF1, SRSF4, SRSF6, SRSF9, SSB, SSRP1, STAG2, STARD7, STAT2, STIM1, STIM2, STIP1, STK10, STK24, STK26, STK38, STK39, STOML2, STRAP, STRBP, STRIP1, STRN, STRN4, STUB1, STX12, STX4, STX5, STX8, STXBP3, SUCLA2, SUCLG2, SUGP2, SUGT1, SUN1, SUPT16H, SUPT20H, SUPT6H, SURF4, SURF6, SUZ12, SVBP, SYNE1, SYNE2, SYNRG, TACC3, TACO1, TADA3, TAF15, TAF4, TAF6, TAF7L, TAGLN2, TANC1, TARDBP, TARS1, TASOR, TASOR2, TBC1D10B, TBC1D13, TBC1D15, TBC1D22A, TBC1D24, TBC1D4, TBC1D9B, TBCC, TBCD, TBCE, TBL1X, TBL2, TCF25, TCOF1, TCP1, TDRKH, TELO2, TEPSIN, TES, TFDP1, THADA, THOC1, THOC2, THOC3, THOC6, THOC7, THOP1, THUMPD3, TIGAR, TIMCC, TIPRL, TJP1, TJP2, TK1, TKT, TLE5, TLN1, TMEM209, TMEM214, TMEM259, TMOD3, TMPO, TNC, TNPO1, TNPO3, TNRC6A, TNRC6B, TOE1, TOMM34, TOMM40, TOMM70, TONSL, TOP1, TOP2A, TOP2B, TOPBP1, TOR1AIP2, TP53, TP53BP1, TPI1, TPM4, TPP2, TPR, TPX2, TRA2B, TRABD, TRAF2, TRAFD1, TRAP1, TRAPPC12, TRAPPC13, TRAPPC4, TRAPPC8, TRIM11, TRIM25, TRIM28, TRIM33, TRIM37, TRIP11, TRIP12, TRIP13, TRMT1, TRMT10A, TRMT10C, TRMT112, TRMT1L, TRMT2A, TRUB1, TSC1, TSLIG3B, TSNAX, TSPO, TSPYL1, TSR1, TSR2, TTC4, TTF2, TTL, TTLL12, TUBA1A, TUBA1B, TUBA1C, TUBB2A, TUBB3, TUBB4A, TUBB6, TUBG1, TUT4, TWF2, TXLNA, TXLNG, TXN, TXN2, TXNDC17, TYMS, U2AF2, U2SURP, UBA2, UBA3, UBA52, UBA6, UBAP2, UBE2D3, UBE2E1, UBE2G2, UBE2L3, UBE2N, UBE2O, UBE2Q1, UBE2S, UBE2V1, UBE3A, UBE4A, UBE4B, UBR1, UBR2, UBR4, UBR5, UBR7, UBXN6, UCKL1, UGDH, UHRF1, UIMC1, ULK1, UNC45A, UNC93B1, UPF1, UQCC2, UQCRC1, URB2, URI1, UROD, USO1, USP10, USP14, USP16, USP22, USP24, USP48, USP5, USP7, USP9X, UTP15, UTP18, UTRN, VAPA, VARS1, VASP, VAT1, VCP, VDAC1, VDAC2, VDAC3, VEZF1, VEZT, VIM, VPS11, VPS18, VPS35, VPS4B, VPS8, VRK1, VRK3, VWA8, WAC, WAPL, WASF2, WASL, WBP2, WDCP, WDFY1, WDHD1, WDR1, WDR18, WDR26, WDR33, WDR36, WDR43, WDR45B, WDR46, WDR47, WDR73, WDR89, WIPI2, WIZ, WNK1, WRNIP1, WTAP, XAB2, XIAP, XPNPEP1, XPO1, XPO4, XPO5, XPO7, XPOT, XRCC1, XRCC3, XRCC5, XRN1, XRN2, YES1, YJU2, YLPM1, YME1L1, YTHDC2, YWHAE, YWHAQ, YWHAZ, ZBTB10, ZBTB21, ZC2HC1A, ZC3H11A, ZC3H14, ZC3H4, ZC3HAV1, ZC3HAV1L, ZC3HC1, ZDBF2, ZDHHC13, ZEB1, ZFAND5, ZFR, ZFYVE16, ZMYM2, ZMYM3, ZMYM4, ZMYND8, ZNF148, ZNF217, ZNF277, ZNF280C, ZNF281, ZNF318, ZNF326, ZNF331, ZNF346, ZNF428, ZNF451, ZNF503, ZNF512, ZNF609, ZNF638, ZNF644, ZNF687, ZNF711, ZNF740, ZNF746, ZNF768, ZNF770, ZNHIT1, ZRANB2, ZSWIM8, ZW10, ZWINT
Column: 42004_2024_1162_MOESM5_ESM.xlsx-1-5-10-15_SPS-MS3-Unnamed_1

Paper: PMC11006884 (part 1 of 3)
